Paper: PMC3141429
Gene lists read by software from the paper's tables and supplementary files (Rummagene). Names were converted to human gene symbols, whatever the organism studied; row order is not kept.

Column: 1471-2148-11-169-S1.XLSX-Sheet1-symble_locus
Caption: in the human genome, including 255 probable functional genes and 78 probable pseudogenes (Table **1**)  Additional file 1All human homeobox genes and pseudogenes: classification, chromosomal location, homeodomain sequence, database identification numbers and synonyms  Click here for file
Genes (240): TGIF1 HOXC11 MSX2 HDX TLX3 CERS3 HOXA7 DLX6 TGIF2LY PAX2 POU3F2 SIX2 LHX2 HOXC12 DLX1 SIX3 DUXB NKX2-3 EVX2 HOXB2 MNX1 BSX MSX1 PKNOX2 CRX HOXD13 GSC2 HOXB6 DLX2 OTX1 BARHL2 TLX1 UNCX HOXC4 NKX2-1 RHOXF2B ZEB2 GBX1 MEOX2 CUX2 EMX2 HOXD12 BARX2 DBX1 PDX1 HOXA4 ZHX3 RAX2 EN1 POU4F2 OTX2 SIX6 HOXA10 LHX4 POU6F2 GSX1 HESX1 PITX1 HOXA1 TSHZ1 PAX6 ARX HOXB1 DRGX ALX4 EN2 PBX2 ZHX1 LHX9 HOXD3 NKX2-4 RAX LEUTX HMBOX1 MEIS3 HMX1 PAX8 ADNP2 PBX4 ZHX2 SIX1 HOXD10 LBX1 IRX2 HOXC10 POU4F1 SIX5 PKNOX1 HOXA6 DMBX1 CDX2 LBX2 CUX1 HOXB9 SHOX PITX3 BARX1 VSX1 LHX5 NKX6-3 NKX3-1 HHEX HOPX HOXD8 POU1F1 ONECUT3 DLX5 ADNP ALX1 TSHZ2 ONECUT2 VAX2 LHX3 PAX3 MIXL1 GSC TPRX2 PHOX2B NANOGP8 HOXB7 ZFHX4 ZFHX3 HOXA13 HOXB13 SEBOX DBX2 PROX1 POU4F3 HOXB3 ISL1 HOXC8 POU3F1 NANOG HOXB4 VAX1 POU2F2 RHOXF2 HLX IRX5 CERS2 SATB2 MKX HOXA3 NOTO DUX4 TPRX1 TLX2 IRX3 DLX4 PBX3 NKX3-2 PRRX2 DUXA PROP1 LHX8 POU5F1B HOXC6 HMX2 HNF1B VSX2 IRX1 POU2F3 ZEB1 HOXC5 NKX1-2 EVX1 LMX1B ZFHX2 ONECUT1 ISX MEIS2 NKX2-5 SATB1 LHX6 HOMEZ HOXD1 NANOGNB NOBOX ALX3 LMX1A HOXB8 SIX4 HOXD11 HMX3 NKX1-1 TGIF2 DPRX MEOX1 CDX1 IRX6 TSHZ3 CERS4 POU5F2 GBX2 DLX3 NKX2-6 NKX6-1 ESX1 HOXA5 MEIS1 PROX2 PRRX1 PITX2 PAX7 IRX4 POU2F1 PAX4 HOXA2 SHOX2 BARHL1 HNF1A HOXA9 PAX5 POU3F4 RHOXF1 HOXC9 VENTX LHX1 CDX4 HOXA11 CERS6 HOXC13 OTP HOXD4 NKX2-8 PBX1 HOXD9 CERS5 TGIF2LX POU5F1 ISL2 NKX2-2 EMX1 GSX2 HOXB5 NKX6-2 POU6F1 POU3F3 PHOX2A ARGFX
